Paper: PMC6280757 (part 1 of 2)
Source: Rummagene, which extracts columns of genes from supplementary tables. Genes are given as human symbols even where the study used another organism, and not in the table's order.

Column: supp_gr.240390.118_SupplementalTable7.xlsx-baseline_20PCs-gene
Caption: Supplemental Material
Genes (2085): A1BG AAAS AAGAB ABAT ABCA2 ABCC1 ABCC3 ABCC5 ABCD4 ABHD10 ABHD12 ABHD6 ABI2 ABI3 ABL2 ABR ABRACL ACAA1 ACADM ACADS ACAT1 ACBD5 ACCS ACOT2 ACP5 ACSL3 ACSL5 ACSS1 ACTA2 ACTMAP ACTN1 ACTR6 ACTR8 ADA ADAD2 ADAM12 ADAM15 ADAMDEC1 ADAMTS14 ADGRE2 ADHFE1 ADISSP ADK ADRM1 AEBP1 AFAP1 AFF1 AGA AGAP9 AK3 AK8 AKAP10 AKAP5 AKIRIN1 AKR1B1 AKR1C1 AKR1C3 ALCAM ALG8 ALKBH3 ALKBH5 ALOX12 ALOX15 ALOX15B AMFR AMPD3 ANAPC13 ANAPC5 ANGPTL6 ANKDD1A ANKLE2 ANKRD40 ANKRD44 ANO6 ANPEP ANXA2 ANXA5 ANXA6 AOAH AP1AR AP1M1 AP2A1 AP2B1 AP2S1 AP3B1 AP3D1 AP5Z1 APBB1IP APC APIP APLP2 APOC1 APOL4 APPL2 ARFGEF2 ARHGAP1 ARHGAP15 ARHGAP31 ARHGEF40 ARHGEF7 ARID5A ARL14EP ARL15 ARL16 ARL17A ARL17B ARL3 ARL4C ARL5B ARL6IP4 ARMC1 ARMC8 ARPC1B ARPC5 ARPIN-AP3S2 ARPP19 ARRB1 ASB3 ASF1A ASGR2 ASNSD1 ATG4C ATIC ATL3 ATP1B2 ATP2A3 ATP2B4 ATP2C1 ATP5F1A ATP5MC2 ATP5MC3 ATP5MF-PTCD1 ATP5MJ ATP5PD ATP5PF ATP6V0D1 ATP6V0E1 ATP6V0E2 ATP6V1C1 ATP6V1D ATP6V1E1 ATP8B4 ATRAID ATRIP AUP1 AVL9 AZI2 B4GALT4 B4GALT5 BAG5 BAG6 BAK1 BANF1 BANK1 BANP BAP1 BCKDK BCL2L11 BET1 BHLHE40 BIN1 BLNK BLTP3A BLTP3B BLVRA BMF BMS1 BNIP2 BNIP3L BRCA2 BRI3 BRK1 BROX BRPF1 BSG BTAF1 BTBD1 BTBD10 BTF3L4 BTG2 BTN2A1 BTN3A1 BTN3A2 BTN3A3 BUB3 C11orf21 C11orf24 C11orf68 C12orf57 C14orf119 C18orf32 C19orf12 C1orf162 C1orf216 C1orf54 C20orf96 C2CD5 C3orf18 C4orf33 C5 C6orf62 C6orf89 C8orf33 C9orf72 C9orf78 CA2 CA8 CABIN1 CABLES2 CACNA1D CALCRL CALHM2 CALML4 CAMK1G CAMLG CAMSAP2 CAMTA2 CANX CAP1 CAPNS1 CAPRIN2 CAPZA1 CARD19 CARD8 CARD9 CARS2 CASP1 CASP3 CASP7 CASP8 CAST CASZ1 CAT CAVIN3 CBFB CBLB CBR1 CBR3 CBR4 CBY1 CCDC107 CCDC137 CCDC142 CCDC28A CCDC32 CCDC59 CCDC6 CCDC69 CCDC82 CCDC88B CCDC91 CCL24 CCL4L2 CCNB1 CCND2 CCNDBP1 CCNL1 CCNL2 CCR2 CCR5 CCS CCSAP CCT3 CCT5 CCT6A CCT8 CCZ1 CCZ1B CD109 CD151 CD164 CD1A CD1E CD200 CD200R1 CD207 CD209 CD226 CD274 CD276 CD2AP CD300C CD300E CD36 CD37 CD48 CD52 CD53 CD55 CD59 CD84 CD86 CD93 CDA CDC16 CDC25B CDC26 CDC27 CDC42EP1 CDC73 CDH1 CDIP1 CDK10 CDK2AP1 CDK5RAP3 CEBPZ CELF6 CEMIP2 CENATAC CENPH CENPK CENPU CEP112 CEP15 CEP57 CEP63 CEPT1 CFD CFDP1 CFH CGGBP1 CH25H CHAF1B CHAMP1 CHCHD10 CHCHD3 CHD1L CHFR CHI3L1 CHIT1 CHMP3 CHMP4B CHMP7 CHORDC1 CHP1 CHPF2 CHPT1 CHRNB1 CHST11 CHST13 CHST15 CHURC1-FNTB CIAO2A CIB1 CIC CIMAP1B CIRBP CKAP2 CKAP4 CKLF-CMTM1 CLCN3 CLCN7 CLEC12A CLEC4A CLIC4 CLNS1A CLP1 CLPP CMAS CMIP CMPK1 CMSS1 CMTM3 CNBP CNDP2 CNOT12 CNOT6 CNOT6L CNOT7 CNP CNTLN COA1 COA6 COG4 COG5 COLEC12 COMMD10 COMMD2 COP1 COPA COPG2 COPS2 COPS7A COQ5 COQ8A CORO1A CORO1C CPM CPNE1 CPNE3 CPNE8 CPOX CPPED1 CPQ CPSF1 CPSF2 CPVL CRAT CRBN CREB5 CRK CRKL CRTAM CRTAP CRYZ CST7 CSTF3 CSTPP1 CTBS CTNNBIP1 CTNNBL1 CTPS1 CTSH CTSK CTSO CTSW CUL4A CUTC CWC15 CWF19L1 CXCL16 CYB5A CYB5B CYB5R1 CYBRD1 CYFIP1 CYP27A1 CYP27B1 CYP4V2 CYTH2 CYTIP DAB2 DAD1 DAP DARS1 DAXX DAZAP2 DCAF13 DCBLD1 DCPH1 DCTN1 DCTN5 DCUN1D5 DCXR DDI2 DDIT3 DDO DDX23 DDX41 DDX5 DDX59 DDX60L DECR2 DELE1 DEMA1 DENND1A DEPDC7 DGCR6L DHCR7 DHFR DHRS11 DHRS2 DHRS7 DHTKD1 DHX32 DIP2B DKK2 DLST DNAJB1 DNAJB12 DNAJB14 DNAJB4 DNAJC15 DNAJC25-GNG10 DNAJC3 DNAJC8 DNAJC9 DNM1 DNMT1 DNPH1 DNTTIP1 DOCK7 DOCK8 DOK2 DOK3 DOP1A DOP1B DPEP2 DPH3 DPP3 DPP7 DPP9 DPY19L1 DR1 DRC8 DSTN DTD1 DTNB DTX2 DUOX1 DUOXA1 DUSP16 DYNC1I2 DYNC1LI1 DYNC1LI2 DYNC2I1 DYNLL2 DYRK1A DYSF EAF2 EBNA1BP2 EBPL ECH1 ECI2 EDEM1 EEF1AKMT2 EEF1E1 EEF1G EEIG1 EFCAB11 EFTUD2 EGLN2 EGR1 EIF2AK1 EIF2B2 EIF3B EIF3D EIF3F EIF3L EIF3M EIF4B EIF4E3 EIF4G3 EIF5A EIF6 ELL3 ELP2 ELP3 EMB EMC1 EML3 EML4 ENGASE ENO1 ENOSF1 ENPP4 ENTPD1 ENTREP3 EOGT EPB41 EPDR1 EPHX1 EPRS1 EPS15L1 ERAP1 ERAP2 ERCC1 EREG ERGIC1 ERGIC3 ERI1 ERI2 ERICH1 ERICH3 ERN1 ERO1B ESD ESF1 ESYT2 ETS1 ETS2 ETV6 EVI2A EVL EXOC2 EXOC4 EXOSC1 EXT2 EXTL2 EXTL3 FABP3 FABP5 FADS3 FAIM2 FAM107B FAM149B1 FAM177A1 FAM20B FAM32A FAM3C FAR1 FARSA FARSB FASTKD1 FASTKD4 FBH1 FBXL5 FBXW2 FCER1A FCER1G FCGR2C FCHO2 FDPS FDX1 FECH FEM1B FEZ2 FGD3 FGFRL1 FGGY FGL2 FHL3 FIBP FKBP15 FKBP1B FKBP2 FLNB FLT3LG FLVCR1 FLVCR2 FLYWCH1 FMNL2 FMNL3 FN1 FN3KRP FNDC3A FNTA FOXK2 FOXRED1 FPGS FPR1 FSTL1 FTCDNL1 FTSJ3 FUCA1 FURIN FYCO1 FYTTD1 FZD1 GAA GABPA GAL GALC GALNS GALNT6 GATM GBA2 GBE1 GBP3 GCLC GCLM GDE1 GET1 GFM1 GFPT1 GGA1 GGA2 GGCX GGT5 GGTA1 GIGYF1 GIMAP1 GIMAP2 GIMAP4 GIMAP5 GIMAP6 GIMAP7 GIMAP8 GINM1 GIT1 GLB1 GLMP GLO1 GLRX GLT8D1 GLTP GLUL GMCL1 GMFB GMPR GNA12 GNG5 GNGT2 GNL2 GNPTAB GNS GOLGA1 GOLGA3 GOLGA8A GOLM1 GOLT1B GOSR2 GOT2 GP1BA GPAT4 GPATCH4 GPD1L GPR108 GPR155 GPR157 GPR180 GPR35 GPS2 GPX1 GPX3 GRAMD1A GRAMD4 GRB2 GRHPR GRSF1 GSAP GSDMA GSDMB GSDMD GSDME GSK3B GSKIP GSN GSTM2 GSTT1 GSTT2 GTF2E1 GTF2H5 GTF2I GTF3A GTF3C6 GUCD1 GYG1 GZF1 H1-0 H1-10 H2AZ2 H3-3A H6PD HACD3 HACD4 HAGH HAGHL HAPSTR1 HAUS4 HCAR1 HCK HDAC3 HDDC2 HDHD2 HDLBP HEATR3 HEATR4 HEBP1 HEBP2 HECA HERPUD2 HEXD HIBADH HIBCH HIGD2A HINT1 HIP1 HIPK3 HK3 HLA-C HLA-DMA HLA-DOA HLA-DOB HLA-DQA1 HLA-DQA2 HLA-DQB1 HLA-DQB2 HLA-DRA HLA-DRB5 HLA-F HLA-G HM13 HMBS HMG20B HMGN4 HOMER2 HPF1 HPS1 HPS3 HPS5 HS2ST1 HS3ST3A1 HSD17B12 HSD17B14 HSP90B1 HSPA1B HSPB1 HTATIP2 HYAL3 ICMT IDH1 IDUA IFI27L1 IFI27L2 IFI6 IFIT5 IFITM2 IFITM3 IFNAR1 IFRD1 IFT80 IGF2R IGFBP2 IGFLR1 IGLL1 IGSF11 IKBIP IL17RA IL17RC IL18BP IL1RN IL27RA IL36RN IL6R IL6ST IL7R ILRUN IMMT IMP4 IMPA1 IMPDH2 INTS1 INTS10 INTS13 INTS4 INTS8 IPO13 IPO8 IQGAP1 IRAG2 IRF2 IRF5 ISCU ISG15 ISOC1 IST1 ISYNA1 ITGA1 ITGA5 ITGAL ITGAV ITGAX ITGB1 ITGB1BP1 ITGB2 ITGB3 ITGB5 ITM2B ITPA ITPR2 ITSN1 ITSN2 IVD JAK2 JAKMIP2 JAML JARID2 JKAMP JUP KANSL1 KANSL3 KCNAB2 KCNK6 KCNMA1 KCNQ1 KCTD10 KCTD2 KCTD7 KDELR1 KDM1A KDM1B KDM3B KDSR KIAA0040 KIAA0930 KIAA2013 KIF11 KIF1B KIF1C KIFBP KIFC2 KLC1 KLF2 KLHL2 KLHL36 KMT2B KRCC1 KRT1 KRTCAP2 KTN1 KYAT3 LACTB LACTB2 LAMC1 LAP3 LAPTM5 LARP1 LARS1 LBH LEMD2 LENG8 LGALS2 LGALS8 LHFPL2 LILRA2 LILRB4 LIMA1 LIMD1 LIMK1 LIMS2 LIN7C LIPA LITAF LMAN1 LMNA LMNB1 LMO4 LOXL3 LPAR2 LPCAT2 LPIN1 LRCH4 LRMDA LRPAP1 LRPPRC LRRC8C LRRFIP1 LRRK2 LTAP1 LTBR LUZP1 LXN LY86 LY96 LYN LYRM1 LYRM2 M6PR MACROH2A1 MADD MAGEF1 MAK16 MAN2A1 MAN2B1 MAN2B2 MANBA MAP1LC3C MAP3K11 MAP3K2 MAP3K3 MAP3K4 MAP3K5 MAP7D1 MAPK1 MAPK13 MAPK3 MAPK9 MAPRE1 MARCKS MARCO MARK2 MARK3 MASTL MAX MBD6 MBP MBTPS1 MCCC1 MCCC2 MCFD2 MCM3AP MCM6 MCM8 MCU MDFIC MDH1 ME2 ME3 MEAF6 MED26 MED28 MED4 MEMO1 METTL17 METTL26 METTL2B METTL3 MEX3C MFHAS1 MFN1 MFN2 MFSD6 MGAT2 MGME1 MGRN1 MGST3 MIA3 MICAL1 MICOS10 MITD1 MKKS MKLN1 MKNK1 MLF2 MLX MMD MMP10 MMP23B MMP25 MMP9 MOB1A MOB2 MOB3A MOCOS MPC2 MPG MPHOSPH10 MPHOSPH6 MPV17 MPV17L2 MPZL3 MRFAP1 MRM2 MRNIP MRPL11 MRPL14 MRPL15 MRPL21 MRPL34 MRPL36 MRPL38 MRPL40 MRPL42 MRPL44 MRPL48 MRPL51 MRPL54 MRPS10 MRPS15 MRPS16 MRPS27 MRPS34 MRPS35 MRPS7 MRTFA MRTO4 MS4A14 MS4A2 MS4A6E MS4A7 MSC MSH2 MSR1 MSRA MT1A MTF1 MTFR1L MTG1 MTHFD1L MTHFD2 MTHFS MTIF3 MTOR MTRR MTSS1 MUL1 MVP MXRA7 MYDGF MYOM2 MYORG MYZAP MZT1 MZT2A MZT2B NAA60 NADSYN1 NAE1 NAF1 NAGK NAGPA NAP1L4 NAPRT NAT10 NCAPD2 NCCRP1 NCF1 NCF2 NCF4 NCKIPSD NCOA7 NCOR2 NDE1 NDFIP1 NDRG3 NDST2 NDUFA10 NDUFA12 NDUFA2 NDUFA3 NDUFA5 NDUFB2 NDUFB4 NDUFC2-KCTD14 NDUFS4 NDUFS5 NDUFS8 NDUFV2 NECTIN1 NEDD1 NELFB NELFCD NEMF NEU3 NFATC1 NFE2L3 NFIL3 NFKB1 NFX1 NFXL1 NFYC NHERF1 NHSL3 NIBAN1 NIBAN2 NIFK NIPA2 NIPAL4 NIPSNAP1 NLN NLRP2 NMD3 NME4 NMI NMNAT3 NMRAL1 NMRK1 NMT1 NOAZFP NOC2L NOC3L NOD2 NOL6 NOL8 NOP10 NOP56 NOP58 NOSIP NOTCH1 NPC1 NPEPL1 NPIPB7 NPM1 NQO1 NQO2 NRBP1 NRDC NRIP3 NRM NRP1 NRROS NSA2 NSFL1C NSL1 NSRP1 NSUN4 NT5C3A NT5C3B NT5DC2 NTMT1 NUAK2 NUBP2 NUCB1 NUCKS1 NUDT14 NUDT2 NUDT4 NUMB NUP160 NUP210 NUP42 NUP43 NUP54 NUP85 NUP88 NUP98 NUTF2 OAT OCEL1 OCIAD1 OGFOD1 OGFRL1 OPA1 OPN3 OPTN OR8G1 ORMDL1 ORMDL3 OS9 OSBPL11 OSCAR OSER1 OSGIN1 OSR2 OTOF OTUB1 OXNAD1 P2RY12 P2RY13 P3H2 P4HA2 PACC1 PAFAH1B1 PAFAH1B2 PAG1 PAICS PAK1 PAM PANK2 PAOX PAPOLA PAPSS1 PARP3 PARP8 PARVB PAX8 PCCB PCID2 PCK2 PCYOX1L PDCD1 PDCD1LG2 PDCD2 PDCD6 PDCD6IP PDCL3 PDE4D PDGFB PDHB PDHX PDIA4 PDK4 PDLIM4 PDP1 PDXK PEBP1 PELI3 PEPD PF4 PFDN6 PFKL PGAP6 PGD PGM2 PHACTR4 PHF19 PHF2 PHF20L1 PHIP PI4K2A PI4KA PIGG PIK3C3 PIK3CD PIK3R5 PIK3R6 PILRB PIP4K2A PIP4K2C PISD PITPNA PITRM1 PITX1 PJA2 PKIB PLA2G4C PLBD1 PLCB2 PLCL1 PLD6 PLEC PLEKHA1 PLEKHA5 PLEKHF2 PLEKHH1 PLEKHM1 PLGRKT PLPP1 PLPP3 PLSCR3 PLTP PLXNA1 PMM2 PNO1 PNP PNRC1 POGLUT3 POGZ POLA2 POLE4 POLR1E POLR2L POLR3K POMGNT1 POPDC2 PPA1 PPA2 PPARD PPDPF PPFIA1 PPFIBP1 PPFIBP2 PPHLN1 PPIA PPIH PPIL3 PPIP5K2 PPM1G PPM1L PPP1CB PPP1R14A PPP1R15A PPP1R15B PPP1R16A PPP1R16B PPP1R2 PPP1R3B PPP2R1A PPP2R3C PPP3CA PPP3CC PPP6C PPT1 PRDX1 PRDX2 PREPL PREX1 PRIM1 PRKAA1 PRKAR2A PRKAR2B PRKD2 PRKD3 PRKDC PRMT2 PRMT2IP PRMT5 PROCR PRR14L PRRC1 PRRC2A PRSS36 PRSS53 PRUNE2 PRXL2B PSAP PSD4 PSEN2 PSMA4 PSMA5 PSMB1 PSMB3 PSMB9 PSMD12 PSMD2 PSMD3 PSMD5 PSMD8 PSME4 PSMG2 PSMG3 PSPH PSTPIP1 PTBP3 PTGER2 PTGER3 PTGER4 PTGES2 PTOV1 PTPA PTPN12 PTPN18 PTPN2 PTPN9 PTPRA PTPRJ PTTG1IP PUM1 PVR PXK PXYLP1 PYGB PYHIN1 PYROXD1 QPCT QSER1 QSOX1 QTRT2 RAB13 RAB21 RAB27A RAB29 RAB2A RAB34 RAB35 RAB38 RAB4A RABEP1 RABEPK RAC1 RAD54L2 RAMAC RAMP1 RANBP2 RANGAP1 RAP1B RAP1GAP RARRES1 RASGEF1B RASSF2 RASSF4 RBBP5 RBCK1 RBL2 RBM38 RBM39 RBM47 RBM6 RBMS1 RBP1 RCAN1 RCBTB1 RCSD1 RDX REEP3 REEP4 REST REX1BD RFK RFPL4A RFWD3 RGS2 RGS3 RIC8A RIMOC1 RIN1 RIOK1 RMI2 RMND5A RNASE6 RNASEH2C RNASEL RNASET2 RNF122 RNF14 RNF166 RNF19A RNF216 RNF40 RNF5 RNFT1 RNPEP ROBO3 ROGDI ROMO1 ROR2 RORA RPA2 RPIA RPL10A RPL12 RPL13A RPL17 RPL17-C18orf32 RPL22L1 RPL28 RPL29 RPL37A RPL7L1 RPL8 RPLP0 RPN1 RPP14 RPS10 RPS13 RPS14 RPS16 RPS17 RPS23 RPS25 RPS28 RPS3 RPS3A RPS5 RPS6KA1 RPS6KB2 RPS8 RPS9 RPSA RRN3 RRP15 RRP1B RRP36 RRP7A RSAD1 RSL24D1 RSRC1 RSU1 RTN1 RTN4 RUFY1 RUFY4 RUVBL2 RXRB RYBP S100B S1PR1 SBDS SCAPER SCARB2 SCCPDH SCFD1 SCN9A SCOC SCP2 SCPEP1 SDC2 SDC3 SDCBP SDHA SDHC SDR39U1 SEC11C SEC16A SEC23B SEC24B SEC24C SEC31A SEC61A1 SEL1L3 SELENOK SELPLG SEMA4A SENP7 SERF2 SERINC1 SERINC2 SERINC5 SERP1 SERPINB6 SERPINB8 SERPINE1 SERPINH1 SERTAD3 SETD3 SETDB2 SETX SF3B1 SF3B6 SFMBT2 SFT2D1 SFXN4 SFXN5 SGCB SGPL1 SGTB SH3BP1 SH3BP5 SH3PXD2A SHF SHISA5 SHKBP1 SHPK SHTN1 SIDT2 SIGLEC1 SIGLEC10 SIGLEC12 SIGLEC7 SIK2 SIL1 SIN3A SIRAL1 SIRAL2 SIRPA SIRPB1 SIRPB2 SIRT1 SKIC2 SKIC3 SKIC8 SLAMF1 SLC12A5 SLC12A7 SLC12A9 SLC15A4 SLC16A1 SLC16A3 SLC17A5 SLC17A9 SLC1A4 SLC1A5 SLC22A16 SLC23A2 SLC25A11 SLC25A13 SLC25A19 SLC25A3 SLC25A39 SLC26A9 SLC29A1 SLC29A3 SLC2A3 SLC2A6 SLC2A8 SLC2A9 SLC30A5 SLC31A2 SLC33A1 SLC35A4 SLC35A5 SLC35C1 SLC35E4 SLC35F6 SLC36A1 SLC37A1 SLC37A2 SLC37A3 SLC37A4 SLC38A10 SLC39A1 SLC39A6 SLC39A8 SLC3A2 SLC44A2 SLC45A4 SLC47A1 SLC4A1AP SLC4A2 SLC4A7 SLC50A1 SLC66A2 SLC67A1 SLC71A2 SLC7A11 SLC7A6 SLC7A7 SLC7A8 SLC8A1 SLC8B1 SLFN12 SLFN5 SMAP1 SMARCC1 SMARCD2 SMARCE1 SMDT1 SMG7 SMG9 SMIM15 SMIM19 SMIM20 SMIM3 SMPD2 SMU1 SMURF1 SNAP23 SNCA SNIP1 SNRK SNRNP25 SNRPD2 SNRPE SNRPG SNUPN SNX1 SNX13 SNX16 SNX2 SNX24 SNX27 SNX30 SNX7 SNX9 SOAT1 SORBS3 SP100 SP140L SPAG1 SPATA13 SPATA18 SPATA20 SPATS1 SPCS2 SPCS3 SPEN SPG21 SPG7 SPHK1 SPINT2 SPIRE1 SPNS1 SPON2 SPP1 SPPL2A SPPL3 SPRYD3 SPSB1 SPTAN1 SPTBN5 SPTLC1 SQOR SQSTM1 SRA1 SRBD1 SRD5A1 SRD5A3 SRI SRP14 SRP72 SRXN1 SS18 SSBP3 SSR1 SSU72 ST14 ST3GAL4 ST6GALNAC4 STAMBPL1 STAP1 STARD3 STARD7 STAT4 STAT6 STEAP3 STEAP4 STIM2 STIMATE-MUSTN1 STK25 STK3 STK38L STK39 STMP1 STRADA STT3A STT3B STX18 STX2 STX3 STX8 STXBP2 STXBP3 STYXL1 SUCLG2 SUCNR1 SULF2 SULT1A4 SULT1C2 SUMF1 SUMF2 SUMO3 SUN2 SUPT20H SUPT4H1 SUSD3 SVIL SYMPK SYNJ2BP-COX16 SYNRG SYS1 TACC1 TACSTD2 TAF11 TAF13 TAF1C TAL1 TALDO1 TAP2 TAPBPL TAPT1 TASOR TASOR2 TATDN2 TAX1BP3 TBC1D1 TBC1D10B TBC1D2 TBC1D20 TBC1D23 TBC1D4 TBC1D5 TBC1D8 TBC1D9B TBCD TBKBP1 TCEA1 TCF3 TCIRG1 TCN2 TCTN3 TDG TDRD3 TEC TECR TERF2IP TES TESC TEX264 TFB1M TFG TFIP11 TFPT TFRC TGOLN2 TGS1 THAP3 THBD THEMIS2 THNSL2 THYN1 TIA1 TIMCC TIMM10 TIMM10B TIMP2 TJP2 TK2 TLE5 TM2D2 TM6SF1 TM9SF2 TM9SF4 TMBIM1 TMBIM4 TMBIM6 TMCC2 TMED5 TMEM128 TMEM129 TMEM147 TMEM14C TMEM165 TMEM167A TMEM167B TMEM176A TMEM176B TMEM18 TMEM217 TMEM218 TMEM229B TMEM230 TMEM245 TMEM255B TMEM263 TMEM37 TMEM38B TMEM41B TMEM63A TMEM71 TMEM91 TMEM9B TMF1 TMPRSS13 TMSB10 TMTC1 TMX1 TMX3 TNC TNFRSF10A TNFRSF14 TNFRSF4 TNNT1 TNPO3 TOM1 TOMM34 TOMM7 TOP2B TOPBP1 TOR1AIP1 TOR3A TP53I13 TPCN2 TPGS2 TPI1 TPK1 TPM1 TPM2 TPM4 TPMT TPRG1 TPRG1L TPSAB1 TPSB2 TPSD1 TRA2A TRAK1 TRAK2 TRAM2 TRAPPC11 TRAPPC12 TRAPPC4 TRIM14 TRIM16 TRIM28 TRIM36 TRIM40 TRIM6-TRIM34 TRIM65 TRIM69 TRIOBP TRIP6 TRPA1 TRPM7 TSEN15 TSEN34 TSG101 TSPAN14 TSPAN15 TSPAN32 TSPAN33 TSPYL1 TTC13 TTC23 TTC3 TTC39B TTC39C TTC7B TTC9C TTLL12 TTYH3 TUBA1A TUBA1C TUBB3 TULP3 TUT1 TVP23B TWSG1 TXN TXNDC15 TXNDC16 TXNRD2 TYMP U2SURP UAP1L1 UBA52 UBA6 UBA7 UBALD2 UBE2D2 UBE2E1 UBE2E3 UBE2I UBE2M UBE2Z UBE3A UBL7 UBN1 UBQLN4 UBR3 UBR4 UBXN2B UCP2 UFM1 ULK3 UNC13D UNC50 UNK UPB1 UPF3A UQCC1 UQCRQ UROD UROS USF1 USP1 USP22 USP25 USP47 USP8 UVSSA VAC14 VAMP2 VAMP8 VANGL1 VCAM1 VCAN VCL VCP VCPKMT VEGFB VIM VIPAS39 VIRMA VMO1 VMP1 VPS11 VPS26A VPS26B VPS29 VPS35 VPS39 VRK2 VSIG10L VTN VWA5A WAC WARS1 WASHC3 WASL WDFY2 WDR11 WDR18 WDR36 WDR37 WDR41 WDR48 WDR6 WDR7 WDR81 WDR91 WEE1 WIPF1 WIPI1 WNT5B WSB2 XBP1 XRCC1 XRCC3 XRN2 YEATS4 YIPF5 YME1L1 YPEL4 YTHDF1 YWHAB YWHAZ YY1AP1 ZBTB1 ZBTB38 ZBTB4 ZC3H15 ZC3H7A ZC3HAV1 ZCCHC2 ZCCHC3 ZCRB1 ZDHHC21 ZDHHC4 ZDHHC5 ZDHHC6 ZDHHC7 ZFAND2A ZFAND3 ZFAND5 ZFYVE16 ZMAT3 ZMIZ1 ZMPSTE24 ZMYM4 ZMYND15 ZNF107 ZNF181 ZNF197 ZNF200 ZNF266 ZNF276 ZNF317 ZNF480 ZNF589 ZNF593 ZNF626 ZNF638 ZNF697 ZNF707 ZNF738 ZNF786 ZNF800 ZNF814 ZNF83 ZNF91 ZNG1A ZNG1E ZSWIM7 ZYX

Column: supp_gr.240390.118_SupplementalTable7.xlsx-baseline_16_PCs_matched_84-gene
Caption: Supplemental Material
Genes (1628): ABAT ABCA6 ABCA9 ABCB10 ABCC3 ABCC5 ABCD4 ABHD10 ABHD4 ABL2 ABR ABRACL ACADM ACAP1 ACAT1 ACBD5 ACCS ACOT2 ACP5 ACSL5 ACSS1 ACTA2 ACTN1 ACTR2 ACTR6 ACTR8 ACVR1 ADAD2 ADAM12 ADAM15 ADAM8 ADAMTS14 ADGRE2 ADISSP ADK ADORA2B ADRM1 AEBP1 AFAP1 AFF1 AGA AGTPBP1 AK3 AK8 AKAP10 AKAP5 AKR1B1 AKR1C1 AKR1C3 ALG8 ALKBH3 ALKBH5 ALOX12 AMPD3 ANAPC13 ANAPC5 ANGPTL6 ANKDD1A ANKLE2 ANKRD40 ANKRD44 ANPEP ANXA5 ANXA6 AOAH AP1M1 AP2B1 AP3B1 AP3D1 APBB1IP APIP APLP2 APOBEC3C APOL4 ARGLU1 ARHGAP15 ARHGAP21 ARHGAP22 ARHGAP25 ARHGAP26 ARHGAP27 ARHGAP31 ARHGAP9 ARHGEF40 ARHGEF7 ARID3A ARL1 ARL14EP ARL15 ARL16 ARL17A ARL17B ARL4C ARL6IP4 ARMC1 ARMC8 ARPC1B ARPC5 ARPIN-AP3S2 ARRB1 ARSA ASCC3 ASF1A ASGR2 ASNSD1 ATG4B ATIC ATL3 ATP10A ATP1B2 ATP2B4 ATP2C1 ATP5F1A ATP5MC3 ATP5PD ATP6V0A2 ATP6V0D1 ATP6V0E2 ATP6V1D ATP6V1E1 ATRIP BAG5 BAK1 BANK1 BANP BCAR3 BCKDK BCL2L11 BET1 BFAR BIN1 BLNK BLTP3A BMS1 BNIP2 BRCA2 BRI3 BRK1 BROX BSG BTBD1 BTBD10 BTG2 BTN2A1 BTN3A1 BTN3A2 BTN3A3 C11orf21 C11orf24 C11orf68 C12orf57 C14orf119 C18orf32 C19orf12 C1orf162 C1orf216 C20orf96 C21orf91 C2CD5 C4orf33 C5 C6orf62 C6orf89 C8orf33 C9orf78 CA2 CA8 CABLES2 CACNA1D CALCRL CALHM2 CALM3 CAMK1G CAMSAP2 CAMTA2 CANX CAP1 CAPZA1 CARD19 CARD8 CARD9 CARS2 CASP7 CAST CAT CAVIN3 CBFB CBLB CBR1 CBR3 CC2D1B CCDC107 CCDC137 CCDC28A CCDC32 CCDC6 CCDC91 CCL17 CCL4L2 CCND2 CCNK CCNY CCR2 CCR5 CCSAP CCT3 CCT5 CCT8 CCZ1 CCZ1B CD109 CD151 CD1A CD200R1 CD209 CD226 CD274 CD276 CD300C CD300E CD36 CD37 CD3G CD44 CD52 CD53 CD59 CD86 CD93 CDA CDC16 CDC42EP1 CDH1 CDIP1 CDK2AP1 CDK5 CDR2L CENATAC CENPK CENPU CEP112 CEP15 CEP57 CEP63 CEPT1 CFD CFDP1 CHCHD3 CHD1L CHI3L1 CHIT1 CHMP4B CHPT1 CHST13 CHURC1-FNTB CIB1 CIDEC CKAP2 CLC CLEC12A CLEC4A CLIC4 CLNS1A CLP1 CLPX CMAS CMIP CMKLR1 CMSS1 CMTM3 CNDP2 CNN2 CNOT12 CNOT6L CNOT7 CNRIP1 CNTLN COA1 COA6 COG5 COMMD2 COP1 COPA COPG2 COPS2 COPS7A COQ5 CORO1C COX6B1 CPM CPNE1 CPNE3 CPNE8 CPPED1 CPSF1 CPSF2 CRAT CREB5 CRK CRKL CRTAP CRYZ CSRP2 CSTF3 CTBS CTNNBIP1 CTNNBL1 CTPS1 CTSB CTSH CTSK CTSO CTSW CUL4A CWC15 CWF19L1 CXCL16 CYB5A CYB5B CYBRD1 CYFIP1 CYP27A1 CYP2S1 CYP4V2 CYTH2 DAD1 DAP DBF4 DCAF5 DCBLD1 DCPH1 DCTD DCTN1 DCTN5 DCXR DDI2 DDO DDX21 DDX24 DDX59 DECR2 DEF8 DELE1 DEMA1 DERA DHFR DHRS2 DHTKD1 DHX32 DNAJB1 DNAJB12 DNAJC1 DNAJC15 DNAJC25-GNG10 DNAJC8 DNAJC9 DNMT1 DNPH1 DNTTIP1 DOCK7 DOCK8 DOK3 DOP1B DPH3 DPP3 DPP8 DPP9 DPY19L1 DR1 DRC8 DSN1 DSTN DTD1 DTNB DTX2 DUOXA1 DYNC1I2 DYNC1LI1 DYNC1LI2 DYNC2I1 DYSF EAF2 EBNA1BP2 EBPL ECH1 ECI2 EDEM1 EEF1AKMT2 EEF1G EEF2 EFTUD2 EGLN2 EGR1 EIF2A EIF2AK1 EIF2B2 EIF3D EIF3F EIF3G EIF3L EIF4B EIF4E3 EIF4G3 EIF5A EIF6 ELF2 ELL ELP2 ELP3 EMB EMC1 EML3 EML4 EMP1 ENGASE ENOSF1 ENPP4 ENTPD1 EOGT EPHX1 EPS15L1 ERAP1 ERAP2 ERGIC1 ERGIC3 ERI1 ERI2 ERICH1 ERN1 ERO1B ESD ESF1 ESYT2 ETS1 ETS2 EVL EXOC1 EXOSC1 EXOSC8 EXT2 FAABTP FABP3 FADS3 FAIM2 FAM107B FAM177A1 FAM20B FAM3C FAR1 FARSA FASTKD4 FBH1 FBXW2 FCER1A FCER1G FCGR2C FDX1 FEM1B FGD3 FGL2 FHL3 FIBP FKBP15 FLNB FLVCR1 FLYWCH1 FMNL2 FN3KRP FOXRED1 FPGS FPR1 FTCDNL1 FTSJ3 FURIN FYCO1 FYTTD1 FZD1 GABPA GAL GALNS GALNT6 GATA3 GATAD2A GATC GATM GBA2 GBE1 GBP3 GCH1 GCLM GDE1 GET1 GFM1 GFPT1 GGA2 GGACT GGCX GGNBP2 GGT5 GIMAP1 GIMAP2 GIMAP4 GIMAP5 GIMAP6 GIMAP7 GIMAP8 GINM1 GLB1 GLTP GLUL GLYR1 GNA12 GNG5 GNGT2 GNL2 GNPTAB GOLGA1 GOLGA8A GOLM1 GOLPH3 GOSR2 GOT2 GP1BA GPATCH2 GPATCH4 GPD1L GPR108 GPR180 GPR35 GPS2 GPX1 GPX3 GRAMD1A GRAMD4 GRHPR GSAP GSDMA GSDMD GSKIP GSTM1 GSTM2 GSTT1 GSTT2 GTF2E1 GTF3A GTF3C6 GTPBP1 GUCD1 GYG1 H1-0 H3-3A H6PD HACD3 HACD4 HADHA HAGH HAUS4 HBS1L HCAR1 HCLS1 HDDC2 HDLBP HEATR3 HEATR4 HEBP1 HEBP2 HELZ2 HEXD HIBADH HIBCH HIGD2A HIKESHI HIP1 HLA-C HLA-DOA HLA-DQA1 HLA-DQB1 HLA-DQB2 HLA-DRA HLA-DRB5 HLA-F HLA-G HM13 HMBS HMGN4 HOMER2 HPF1 HPS1 HPS3 HPS5 HS3ST3A1 HSD17B12 HSPA1B HSPA4 HSPB1 HSPBAP1 HTATIP2 HYAL3 ICMT IDH1 IFI27L1 IFI27L2 IFIT1 IFIT5 IFITM3 IFNA4 IFNAR1 IFT80 IGFBP2 IKBIP IL17RA IL17RC IL18BP IL32 IL6R IL6ST IL7R ILRUN IMMT IMP4 IMPA1 IMPDH2 INTS1 INTS4 INTS8 IPO13 IPO8 IQGAP1 IRAG2 IRF2 IRF5 IRF7 ISCU ITGAL ITGB1 ITGB1BP1 ITGB3 ITM2B ITPA ITSN1 IVD JAML JARID2 JUP KANSL1 KCNMA1 KCNQ1 KCTD2 KCTD7 KDELR1 KDSR KIAA0930 KIF11 KIF1B KLF2 KLHL2 KMT2B KMT2E KRCC1 KRT1 KYAT3 KYNU LACTB LAMC1 LANCL1 LAP3 LAPTM4B LAPTM5 LARP1 LEMD2 LENG8 LFNG LGALS2 LILRA1 LILRA2 LILRB3 LIMA1 LIMS2 LIN7C LIPA LITAF LMAN1 LMNA LMO4 LONP1 LONP2 LONRF1 LOXL3 LPAR1 LPAR2 LPAR6 LPCAT1 LPCAT2 LPCAT3 LPCAT4 LPGAT1 LPIN1 LPIN2 LPL LRCH4 LRMDA LRPPRC LRRC8C LRRFIP1 LRRK2 LTBR LY86 LYRM2 M6PR MACROH2A1 MAGEF1 MAK16 MAN1C1 MAN2A1 MAN2B1 MAN2B2 MANBA MAP1LC3C MAP3K2 MAP7D1 MAPK1 MAPK13 MAPK3 MAPK6 MAPK9 MAPRE1 MARCKS MARCO MASTL MAX MBTPS1 MCCC1 MCCC2 MCFD2 MCM6 MCM8 MEAF6 MED28 METTL2B METTL3 MEX3C MFHAS1 MFN1 MFN2 MFSD6 MGME1 MGRN1 MGST3 MIA3 MICAL1 MICOS10 MILR1 MKKS MKLN1 MLF2 MLH1 MLKL MMP10 MMP23B MOCOS MPHOSPH6 MPV17L2 MRFAP1 MRFAP1L1 MRNIP MRPL11 MRPL14 MRPL15 MRPL21 MRPL34 MRPL36 MRPL38 MRPL40 MRPL42 MRPL48 MRPL51 MRPL54 MRPL58 MRPS10 MRPS7 MRTFA MRTO4 MS4A14 MSC MSH2 MSI2 MSRA MTG1 MTHFS MTMR4 MTMR6 MTOR MUL1 MVP MXRA7 MYH9 MYOM2 MYORG MZT1 MZT2A NAA60 NAAA NADSYN1 NAE1 NAGK NAGPA NAP1L4 NAPRT NCAPD2 NCCRP1 NCF2 NCKIPSD NCOA7 NDE1 NDST2 NDUFA10 NDUFA12 NDUFA2 NDUFA3 NDUFA5 NDUFB1 NDUFB2 NDUFB4 NDUFC2-KCTD14 NDUFS4 NDUFS5 NEMF NEU3 NFE2L3 NFX1 NFXL1 NHSL3 NIBAN1 NIPA2 NIPAL4 NIPBL NIPSNAP1 NLN NLRP2 NMB NMD3 NME8 NMI NMNAT3 NMRAL1 NOAZFP NOC2L NOL6 NOP10 NOPCHAP1 NOTCH1 NPEPL1 NPIPB7 NPL NQO2 NRBF2 NRBP1 NRP1 NSA2 NSL1 NSMCE2 NSUN4 NT5C3B NT5DC2 NTMT1 NUCB1 NUCKS1 NUDT14 NUDT2 NUDT4 NUP210 NUP42 NUP43 NUP54 NUP58 NUP88 NUP93 NUP98 OCIAD1 OGFRL1 OLFML2B OPA1 OPN3 OPTN OR8G1 ORMDL1 OS9 OSBPL11 OSCAR OSER1 P2RY13 P4HA2 PACC1 PAFAH1B1 PAFAH1B2 PAG1 PAK1 PALD1 PAOX PAPSS1 PAQR8 PARP8 PARVB PAX8 PCCB PCID2 PCK2 PCYOX1L PDCD2 PDCD6 PDCD6IP PDCL3 PDE4D PDGFB PDHB PDHX PDIA4 PDLIM4 PDXK PEBP1 PELI3 PFKL PGD PGM2 PHACTR4 PHF20L1 PI4KA PIGG PIK3C3 PIK3CD PILRB PINK1 PIP4K2A PISD PITPNA PITRM1 PITX1 PJA2 PKIB PLA2G4C PLBD1 PLD6 PLEC PLEKHA1 PLEKHA5 PLEKHF2 PLEKHG5 PLEKHM1 PLGRKT PLOD3 PLPBP PLPP1 PLTP PLXNA1 PNP PNRC1 POGLUT3 POGZ POLE4 POLR1H POLR2L POLR3K POMGNT1 POPDC2 PPA1 PPA2 PPDPF PPFIA1 PPFIBP2 PPHLN1 PPIL3 PPIP5K2 PPM1B PPM1L PPP1CB PPP1R14A PPP1R15A PPP1R16B PPP1R3B PPP2R1A PPP2R3C PPP3CA PPP6C PPT1 PRAG1 PRAMEF9 PRDX2 PREPL PRKAA1 PRKAR2B PRKD2 PRKD3 PRMT2IP PRMT5 PROCR PRR14L PRRC1 PRSS36 PRTN3 PRUNE2 PRXL2B PSAP PSD4 PSMA5 PSMB1 PSMB9 PSMD13 PSMD2 PSMD3 PSMD8 PSMG3 PSPH PTBP1 PTGER3 PTGER4 PTGES2 PTOV1 PTPN12 PTPN2 PTPN9 PTPRA PTTG1IP PVR PXYLP1 PYGB PYROXD1 QPCT QSOX1 QTRT2 RAB13 RAB29 RAB2A RAB32 RAB35 RAB38 RAB4A RABEP1 RABEPK RAC1 RAD54L2 RAMAC RAMP1 RAP1B RAP1GAP RASGRP3 RASSF4 RBBP5 RBL2 RBM47 RBM6 RCBTB1 REEP3 RELB REPIN1 REX1BD RFC4 RFK RFPL4A RGS3 RIC8A RIN1 RMI2 RNASE1 RNASE2 RNASE3 RNASEH2B RNASEH2C RNASEL RNASET2 RNF14 RNF216 RNF40 RNF5 RNMT RNPEP ROBO3 ROCK2 ROGDI RPA1 RPA2 RPL10A RPL12 RPL13A RPL14 RPL28 RPL37A RPN1 RPP14 RPS10 RPS14 RPS16 RPS17 RPS23 RPS24 RPS27 RPS28 RPS3 RPS3A RPS5 RPS6KA1 RPS8 RPS9 RPSA RREB1 RRM2B RRN3 RRP15 RSAD1 RSL24D1 RSU1 RTN1 RUFY4 RYBP S100B S1PR1 SACK1A SAMD4A SBNO2 SCAF8 SCAPER SCFD1 SCIMP SCOC SCP2 SCPEP1 SDC2 SDC3 SDCBP SDHA SDHC SEC11C SEC16A SEC23B SEC24C SELPLG SEMA4A SENP7 SERINC1 SERINC2 SERPINB1 SERPINB6 SERPINB8 SERPINE1 SERPINH1 SETD3 SETDB2 SETX SFMBT2 SFXN4 SFXN5 SGCB SGPL1 SHF SHISA5 SHTN1 SIGLEC1 SIGLEC12 SIGLEC7 SIK2 SIN3A SIRAL1 SIRAL2 SIRPB1 SIRPB2 SIRT1 SKIC3 SKIC8 SLC12A5 SLC12A7 SLC15A4 SLC16A1 SLC16A3 SLC17A5 SLC1A4 SLC22A16 SLC23A2 SLC25A13 SLC25A19 SLC25A39 SLC26A9 SLC2A6 SLC2A8 SLC2A9 SLC30A5 SLC31A2 SLC33A1 SLC35E4 SLC36A1 SLC37A1 SLC37A2 SLC37A3 SLC39A1 SLC39A6 SLC44A2 SLC45A4 SLC4A2 SLC66A2 SLC71A2 SLC7A6 SLC7A7 SLC7A8 SLC8A1 SLC8B1 SLC9D1 SLFN12 SLFN5 SMAP1 SMARCD2 SMARCE1 SMC6 SMCHD1 SMDT1 SMG9 SMIM19 SMIM20 SNCA SNRNP25 SNRPE SNUPN SNX1 SNX13 SNX16 SNX2 SNX27 SNX30 SNX7 SNX9 SOAT1 SORBS3 SPATA13 SPATA20 SPATS1 SPATS2L SPCS2 SPCS3 SPG21 SPG7 SPHK1 SPIRE1 SPNS1 SPPL2A SPTAN1 SPTBN5 SPTLC1 SPTLC2 SRA1 SRBD1 SRP14 SRP68 SRP72 SRXN1 SSBP3 SSR1 SSU72 ST14 ST3GAL4 STAMBPL1 STARD3 STEAP3 STEAP4 STIM2 STIMATE-MUSTN1 STK39 STMP1 STRADA STT3A STX2 STX8 STXBP2 STYXL1 SUCLG2 SUMF1 SUMF2 SUN2 SUPT20H SUSD3 SVIL SYMPK SYNJ2BP-COX16 SYNRG SYS1 SYTL1 TACSTD2 TADA3 TAF11 TAF1C TAP2 TAPBPL TARBP1 TARDBP TASOR TATDN2 TAX1BP3 TBC1D1 TBC1D20 TBC1D23 TBC1D4 TBC1D5 TBC1D8 TBC1D9B TBCB TBCD TBKBP1 TCEA1 TCIRG1 TCN2 TCTN3 TDG TDRD3 TECR TESC TEX264 TFB1M TFG TFIP11 TFRC TGOLN2 TGS1 THAP12 THBD THEMIS2 THNSL2 THOC7 THYN1 TIA1 TIMCC TIMM10 TIMP2 TK2 TLN1 TM2D2 TM6SF1 TM9SF2 TMBIM6 TMED5 TMEM128 TMEM129 TMEM14C TMEM160 TMEM167B TMEM176A TMEM176B TMEM18 TMEM220 TMEM229B TMEM230 TMEM245 TMEM255B TMEM37 TMEM38B TMEM41B TMEM71 TMEM91 TMEM9B TMTC1 TMX1 TNFRSF10A TNFRSF14 TNFRSF4 TNFRSF9 TNNT1 TOMM7 TOMM70 TOR3A TP53I13 TPCN2 TPGS2 TPK1 TPM1 TPMT TPRG1 TPRG1L TPSAB1 TPSB2 TRABD TRAK1 TRAK2 TRAM2 TRAPPC11 TRAPPC4 TRIM28 TRIM36 TRIM40 TRIM6-TRIM34 TRIM65 TRIM69 TRIOBP TRIP4 TRMT5 TRPM7 TSEN54 TSG101 TSPAN15 TSPAN33 TTC13 TTC23 TTC3 TTC39B TTC39C TTC7B TTC9C TTF2 TTLL12 TUBA1A TUBB2A TUBB2B TUT1 TVP23B TWSG1 TXNDC15 TXNRD2 TYMP U2SURP UAP1 UAP1L1 UBA52 UBA6 UBALD2 UBE2E3 UBE2M UBL7 UBN1 UBR3 UBXN2B UCP2 UFSP2 ULK3 UNC13D UNC50 UNC5B UPF3A UQCC1 UQCRH UROD UROS USF1 USP22 USP25 USP7 USP8 UTP18 UVSSA VAC14 VANGL1 VCAM1 VCAN VCP VMO1 VPS11 VPS16 VPS26A VPS26B VPS29 VRK2 VTN VWA5A WARS1 WASHC3 WDFY2 WDR18 WDR36 WDR37 WDR41 WDR6 WDR7 WDR81 WDR83OS WIPI1 WSB2 XBP1 XRCC1 XRCC3 XRN2 YEATS4 YIPF5 YPEL4 YWHAB YWHAZ ZBTB1 ZBTB2 ZBTB35 ZCRB1 ZDHHC21 ZDHHC4 ZDHHC5 ZDHHC7 ZEB2 ZER1 ZFAND2A ZFAND2B ZFAND3 ZFAND5 ZFAND6 ZFAT ZFC3H1 ZFP36L1 ZFP36L2 ZFP69 ZFP91 ZFPL1 ZFPM1 ZFR ZFYVE16 ZFYVE19 ZFYVE21 ZFYVE26 ZGLP1 ZGPAT ZHX2 ZKSCAN1 ZKSCAN4 ZMAT2 ZMAT3 ZMAT5 ZMIZ1 ZMIZ2 ZMPSTE24 ZMYM2 ZMYM4 ZMYM6 ZMYND11 ZMYND15 ZMYND8 ZNF101 ZNF106 ZNF107 ZNF124 ZNF136 ZNF140 ZNF142 ZNF146 ZNF181 ZNF189 ZNF195 ZNF197 ZNF200 ZNF207 ZNF212 ZNF217 ZNF22 ZNF23 ZNF235 ZNF24 ZNF25 ZNF266 ZNF267 ZNF274 ZNF276 ZNF277 ZNF280D ZNF282 ZNF311 ZNF317 ZNF32 ZNF350 ZNF366 ZNF384 ZNF385A ZNF394 ZNF395 ZNF407 ZNF410 ZNF438 ZNF45 ZNF451 ZNF473 ZNF480 ZNF493 ZNF496 ZNF503 ZNF516 ZNF518B ZNF544 ZNF547 ZNF562 ZNF589 ZNF593 ZNF605 ZNF611 ZNF618 ZNF622 ZNF626 ZNF629 ZNF638 ZNF646 ZNF655 ZNF672 ZNF689 ZNF69 ZNF697 ZNF706 ZNF707 ZNF710 ZNF738 ZNF746 ZNF768 ZNF770 ZNF780B ZNF786 ZNF789 ZNF79 ZNF799 ZNF8 ZNF800 ZNF814 ZNF83 ZNF841 ZNF862 ZNF91 ZNFX1 ZNG1A ZNHIT1 ZNHIT3 ZNRF1 ZNRF2 ZPR1 ZRANB2 ZSCAN26 ZSCAN32 ZSWIM6 ZSWIM7 ZSWIM8 ZUP1 ZW10 ZWILCH ZWINT ZYX ZZEF1
